Paper: PMC11742887
Source: Rummagene, which extracts columns of genes from supplementary tables. Genes are given as human symbols even where the study used another organism, and not in the table's order.

Column: 41419_2025_7343_MOESM2_ESM.docx-0-RBP_Name
Genes (6): ELAVL2, RBFOX1, SNRPA, SRSF2, ZFP36, ZRANB2
